Paper: PMC5400231 (part 1 of 2)
Gene lists read by software from the paper's tables and supplementary files (Rummagene). Names were converted to human gene symbols, whatever the organism studied; row order is not kept.

Column: pone.0173944.s003.xlsx-PD-relevant_genes_n_1561-Ensembl
Caption: database [29]. This yielded 1561 ranked genes mapped to current unique HGNC gene symbols (**S2 Table**)  List of genes in Parkinson’s disease-relevant gene-sets.(XLSX)  Click here for additional data file
Genes (1520): MED22, DHRS4, HAAO, RRAGA, RPAIN, RYR2, SMPDL3B, TTBK1, RPS21, EIF1B, SPACA5B, KCNJ4, A2M, PRTN3, LHCGR, GCK, TESK2, DTD2, PAX8, RTRAF, DYNC1I1, LDHB, PDCL2, HSD17B6, HK2, EIF4G2, GABPA, BZW2, GGT7, GLMN, PTPN3, EXOC2, TSPYL1, DLGAP1, UBE2L6, DLGAP3, ADCYAP1R1, RPL31, UTP18, NIPBL, RABGEF1, MYO6, ACER1, NRDC, RNF113A, PTPN7, IDH2, HFE, LYG1, PPEF1, LSM12, STX1A, UGCG, C14orf119, CTSL, ARL11, EPB41, CLPTM1, ARPC5, API5, SLC25A6, FBXO34, GTF2E1, PITPNB, GABBR1, FTCD, PPP2R2D, RBAK, POLR1H, BAD, CYCS, MARCHF3, CAMTA1, SARDH, PCP4, MYO5A, ARG2, GAPDH, BDKRB2, GNAZ, GLO1, MTMR14, MPPE1, HYOU1, CCR6, PLCB1, SUPV3L1, DDX1, BASP1, PCM1, POLR3G, BMP2K, PPP1R3A, AANAT, SEL1L3, ZCCHC9, AKIRIN2, UBE2J2, DMGDH, MAN2B2, TSPAN7, CD46, SLC25A5, HDLBP, AMY1C, COX7A2L, UBTF, DFFB, HMGB2, LIPH, PPP1R3F, FOXJ3, UBA1, APIP, TPI1, S100A6, TMF1, NUMBL, UBE4B, CALM2, TCOF1, UBB, CYP4V2, SATL1, EPX, MET, DQX1, UACA, ATP6V1B2, AFF2, AVL9, UGT2B17, SRGAP3, G3BP1, ACO1, HPD, NCBP1, SNCAIP, FANCD2, FBXO32, LDHAL6A, RPL28, G3BP2, EIF3A, APRT, LARS2, A1CF, SEMA4C, CCDC198, TRO, RANGAP1, NR1I2, EIF2A, ATXN2L, GGH, QDPR, CMC2, BCAP31, TERF2IP, PGAM1, DERL1, UFL1, CFTR, IQCB1, RBP5, HLA-DRB5, SIX5, SPHK2, BCL2L1, MRPS18A, RAB26, FAM241B, DIO3, UGT2A1, NEFH, UGT2B15, LDHC, GLP2R, CLNS1A, MEIS1, CIRSR, G0S2, CTNNB1, SCRN1, PPP6C, MCAT, CDC25B, RAI1, FZD7, BTBD3, PAIP1, SUGT1, C1orf174, ANKZF1, AMDHD1, ATP6V1A, DNAJB2, ZC3H15, DDX18, HEXIM2, DEGS1, GPI, FBXL3, GSTT2B, EP400, PFDN2, HMCN1, CLYBL, ARSD, GDA, LIN7A, GYS1, H6PD, TAOK3, IGBP1, GMEB2, BPGM, SNAPC5, GLS2, BZW1, ADAM23, POMT1, MRPS27, GLP1R, ALDOA, ETNK2, TALDO1, SCNN1A, CERK, MARK2, VAV3, ZNF470, TAF7, APOE, LRIG2, DIRAS2, BCKDHB, KCNJ12, NFKB2, PDRG1, FAM117A, NEU2, LSM6, ELAC2, RUNX2, RNASEH1, NPHP3, MT1X, BBS7, DLG4, HNRNPC, UBL4A, HELQ, ARNT2, CNN1, AEN, NAPB, MDH2, RPIA, SLC27A2, SMG6, BLOC1S5, CERT1, PHKA1, CCDC86, ECHS1, FUCA1, PAN2, OCA2, HSD17B4, TSHR, DNAJB1, LBP, RDH8, SEPTIN4, UBQLN2, LPO, EMG1, TUSC2, ZC3H7B, DFFA, DMD, CLIC4, THAP10, CORO1C, SLC1A3, ATXN1, KIF1C, COA4, PDE3B, ISOC1, GLB1, USP9Y, RGS8, ASAH1, WRNIP1, EZR, RAD54B, SELENBP1, PPP3CC, WEE1, GUCY1B1, TRAPPC14, FAM217B, TM9SF2, NR3C1, FZD4, SREBF1, BEST1, WDR44, CAPN3, FPGS, C1S, MAP4, H4C16, TPD52L1, CHD7, ACIN1, NUP62CL, HK1, GAA, LDHAL6B, LDB3, UPF3B, DDX46, MFSD1, PER2, MOV10L1, FLNB, RRN3, HSD11B1, RPF1, KLC1, NLGN1, ASF1A, CPB2, PRKCSH, HNRNPR, NSD1, MTREX, BAX, GSK3B, NR3C2, GPATCH8, SMOX, ATP6V0D1, FBXW7, SETX, UPP1, CCT8, GYS2, ERMAP, CTH, CTSE, KNG1, LZTS1, BCL2, UBE2L3, TAT, NR4A2, HGD, GRM5, PKN1, HERC2, MRPL4, KHSRP, PCIF1, BCL2L13, HMGCS1, AHNAK, PIH1D1, PDE1B, MAPK9, CORO2B, AMMECR1L, SPATA17, ANGPTL8, PTS, EIF4A2, MAP1A, KIF21B, NAPG, HSFX1, AGL, NUDT5, HNRNPLL, ANXA5, NME4, EYA1, DIABLO, SMPDL3A, PLCD1, CRYZ, FEM1B, ASIP, SHMT1, SCN9A, SGMS1, APLP1, SPAST, APC, PUS7, SEC16A, SPTLC1, PCNP, BDH1, FH, HERPUD1, CSRNP2, DDX41, IDH3A, NR1D1, PLCD4, DUSP2, COX16, TNS1, ABLIM3, ZNF804A, GSTCD, SLC16A5, ENO1, KIF20B, NUDC, TTN, PPFIBP1, RPS15A, NUDT11, ATP1A3, TAOK2, VSTM2L, ERCC3, FBXO4, ATG3, PSEN1, PIP, DLGAP4, TENT5B, CDH3, SNCB, SLIT1, FAM168B, ATP2A2, ERP27, ATRNL1, KCNA5, PTPRG, PDIA4, HSD17B2, UGT2B28, CIRBP, DERA, DPYSL2, B4GALT6, CDK5R2, RILPL2, HIBCH, RNF41, DDX4, CTSV, PFKP, CERS4, TMEM33, OGFR, PDPR, PCYT1A, MSMO1, TKTL1, SCOC, TFR2, RPS13, FANCA, WWOX, TOM1, CTPS1, PGLYRP3, AQP9, RCN1, OTX2, CXCL3, TMEM91, BEX2, FAIM2, ALB, MAPK8IP1, ACTB, MOAP1, TSPYL2, PSMD8, RASL10A, EIF4EBP1, SPTSSA, CHFR, HDDC3, ALDOB, ZHX2, TOR1A, SULT6B1, RGS3, MINPP1, IGF2R, DNASE1L1, KCNJ10, MPST, VBP1, HNF1A, GLRA2, PAFAH1B1, BCAT2, FZD1, RNF10, AQP3, FRRS1, CYP2D6, RO60, CACNA1A, MOXD1, SLC35F3, SPRY2, GUSB, ELF3, PMEL, NEFM, CDCA5, SNX24, NUF2, MOGS, GGTLC2, PDE1C, FGFR3, CALM3, TBCB, MC2R, AGMAT, AHSG, PCSK9, SYT11, TOMM34, ITPKA, ASGR2, GRIN3B, UGT2B10, AP3M1, PSD2, MYO18A, KIF3A, DHX38, HTT, GSDME, CPVL, ANPEP, COQ10B, GLOD4, TARS1, SLC25A13, SLC39A4, ABCB4, HARS1, MRPL14, FAM107B, STS, CNRIP1, C11orf58, SEC24A, ZDHHC23, FADS6, DTL, FKBP4, MDH1, ASCL2, YWHAG, PTPRC, RPS24, CAB39L, PDGFRL, PPP2R5C, SGPP1, ACSS3, GLDC, SERPINB8, VAPB, PYGM, AMBP, SNTA1, S100B, TSPO2, RPS19, RAB7A, CA11, PCCB, AMT, FCHSD2, LETM2, CASP7, CCKBR, NAGLU, PRDX2, PIPOX, MEAK7, HELZ, ZC3H13, PSMF1, LYZL2, CHRM5, RPS6KB1, TDO2, RNFT2, ANKRD46, RPGR, FSCN1, ABCC2, ADH6, TMED9, FBXL5, ACOX1, PYGL, TUBA1B, SNRNP200, ADD2, MRE11, PTPN4, ISOC2, BKGD, BTN2A1, DDO, GRIN2A, CLEC4F, STAT1, PDHA1, HDHD3, RPLP1, SLITRK2, ENPP1, CDH23, SHMT2, IDO1, EEF1A1, MECP2, ADCY8, PHTF1, SI, CDKN2A, THRB, INS-IGF2, CAD, RANBP2, APOM, TSPYL4, ITGB1BP2, GCSH, ATP2B1, RBM42, EIF4ENIF1, WDR45B, UCP3, GABBR2, PAX5, LYZL1, MYH9, UGT1A6, GALC, ADCY6, NAA35, PKLR, PPP1R12A, KIF13B, USP7, TCIM, WDFY2, ULK2, MARK4, ZCCHC13, DLG3, SLC17A2, IBA57, DCP1B, OTUD6B, PUM1, LSG1, STRN3, LYZ, PFDN6, DLG1, PSAP, FBXL2, KCNJ2, APCS, EDNRB, ANK1, RHOC, COPS7A, ARIH1, ARSL, AKR1C2, SAFB2, NEU1, SMUG1, CYP19A1, CLUH, SCAMP1, NOVA1, SOD1, TMPRSS3, MAOA, AASS, PGM3, TRUB2, GSTZ1, EXT2, PTEN, WDR12, BIRC7, DRD2, TMBIM6, ELMO3, USPL1, GPR39, SCIN, CABP1, RBM23, UBL7, BTRC, EIF5, POC1B, GCHFR, BEND6, GNB5, WDTC1, LIFR, NIT1, ADCY7, CFL2, GCKR, ELP5, RTN1, IFIH1, TSPAN5, DLST, ARMC6, DNMT3B, RBM3, TUBG2, AIMP1, ANTXR2, CREBBP, SLK, ZBTB45, UQCC2, SPACA5, LIN7B, RCN2, DCPH1, PHYHIP, HSDL1, LMO7, HNRNPDL, HADHB, GLS, NPR2, ELL, MELTF, BAALC, PAH, MSANTD4, DCT, ASPDH, DMTN, BPNT1, EPB41L3, SNU13, FHL1, CTDP1, SYT4, UBR1, CRIPT, APOA2, ADGRA3, RAD54L, ATP6V1D, PCDHB5, SPTLC2, PAPSS2, PNPT1, PDCD4, ZNF230, S100A7, HPRT1, EIF2B4, TSC1, MLEC, ZNF300, MC4R, KHK, PGLYRP2, ITPR3, PKHD1, TULP1, SEMA4A, CELF6, GALNTL6, USP32, LIPI, EFCAB6, SNRPN, F7, CAMSAP2, DDAH1, R3HDM1, SATB1, KYNU, DBT, TCEAL7, GMFB, HAO1, UPF1, TMOD2, GLA, IDH1, ADAMTS13, NLGN2, PNO1, GSTA4, PDHA2, RPS6KA5, SAMHD1, METTL2A, SSBP1, MAPRE2, SUGP2, BSDC1, SACS, VCP, PLP2, EPHX2, CYP3A43, PFDN5, KRI1, FYN, ATP5F1B, EIF4A1, DNM3, CACNA1C, MGST3, ATRX, KLHL12, ATP7A, POP7, HNRNPF, STUB1, RIOK1, SLC2A4, NDC1, NPHS1, TNNT2, TSFM, COL4A5, PNPLA2, RUVBL2, SLC9A6, KCNN2, TTLL12, MAP4K3, TXNDC12, LYG2, MTHFD1, PLSCR1, GSPT2, SART3, SLC6A15, GRK1, PAFAH1B2, TANC1, EIF1AY, APP, TYW2, CTSG, DDX54, NCALD, ITGB4, ROBO3, NEU4, MPO, NCBP2, PPM1B, ATXN7, LDLRAD4, RALGAPA1, SDF2L1, PLAC8, NNMT, SQSTM1, SUPT16H, PRKCG, THOC5, CES2, USP46, LARGE1, LYPLA1, RNF40, CDC42, CDC25A, PIK3R1, MAP2K5, TST, SPTAN1, RUNX1, NLGN3, PDHB, PPARG, AGO1, HMOX1, UROD, GAD1, NT5M, KIF5C, ENGASE, ATN1, SMAD2, CYP51A1, SDAD1, EP300, ETF1, TRIM58, ACOT7, F11, DCAF10, VHL, LYZL4, NDRG1, AKR1C4, WHRN, AUH, SPI1, LMAN1, RALA, PDXK, BBS1, MLF1, DNASE2, ATAD3B, FBXL4, NF1, NAT10, IST1, MRPL57, NARS1, LARP4B, MRPL58, DNAJB4, APBA1, LCMT1, ATPAF1, SPRYD3, MPG, SLC17A7, SPTBN2, GFAP, ALDH4A1, MIOS, CASP1, ASB13, GBA2, BTF3, WDR18, CASKIN1, CYB5A, RNF123, GM2A, CSRNP3, CTDSP2, ALK, ATP2B2, CPS1, CDK5, UGT2A3, BLTP2, UCP2, AAR2, SETDB2, ELAVL1, SCPEP1, PPCS, CALM1, MKNK1, YTHDC2, SKP1, HNF4A, PHKB, CASR, GHR, EIF4EBP2, AP2A1, SCARB2, PLS3, TPP1, POU4F1, TREH, SUMF2, KCNH2, PDE1A, UBE3A, SEPTIN8, IDUA, LACTB, ZNF317, NOLC1, AIRE, MCOLN1, CREBL2, SMARCA5, SNX3, NRXN3, MAP1LC3B, DEAF1, UXT, OAZ2, SSTR1, MRPL28, DNAJC8, OSBP2, UBAP2L, TMEM126B, B4GALT1, PGM1, PPP1R3D, PSMA1, ANKRA2, PARN, STXBP1, C1GALT1, NLK, DSP, CCSAP, ELOVL4, WDR7, SLC11A2, UGT2B7, PLS1, DROSHA, KCNN4, MGLL, OGT, DHRS1, TSTD2, GPD1, ZNF155, ANAPC10, AGO4, TUBB4B, DCPS, AKR1E2, ZNRD2, MEF2D, CPPED1, KCNAB2, OTOF, NUAK2, RANBP6, CYB5R2, MAD1L1, HSPD1, MAGED1, DPT, TUBGCP2, GBE1, DPAGT1, TM4SF4, PNPLA3, SREK1, PPEF2, PON1, ANKHD1, ACTN1, IL11RA, EPDR1, NDUFS1, CACNG2, ALPP, COL17A1, GPR158, ATP7B, CAPN6, APTX, VEZT, GSS, SPHK1, KCNQ1, OGDH, SEMA4F, PHAF1, PFKFB1, AHCY, WARS2, EIF4G3, TBCK, ASGR1, MC5R, NEU3, NLGN4X, MRPL24, SCFD1, TESK1, AMY1B, URI1, PGLS, ACVR1, ACLY, ALPG, PYGB, CSDE1, TRIM37, GET1, EPHX1, CTSZ, PAIP2, KIF11, UTP3, REG1B, CRX, UGP2, NUAK1, TFRC, LYST, CALD1, BCCIP, FARS2, GLUD1, KCNA4, DEGS2, SRP9, DAPK3, HBG2, ATG9A, LY96, GABARAPL2, BCOR, AZU1, RNF11, MIOX, CLN5, YY1AP1, GSTM1, UXS1, JCHAIN, SULT1C4, TBR1, FGFR2, PKD1, MAT2A, SPRED2, NUDT1, DNAJC16, RPH3A, PHKG1, ARG1, AFMID, ADH1B, ACTR3B, PSTPIP1, DDX23, FAM168A, ADAR, YARS1, TTC19, CNN3, AHSP, CYP11A1, PGD, YME1L1, NUDT9, FGA, CTSD, GCA, APOLD1, ARL8B, GUCY1A2, INPP4A, MAPK13, B4GALNT4, EIF1AX, FLNA, SUOX, ITPKB, FMR1, ADCY10, UGT2B4, FBH1, SCN3A, DNM2, MON1B, FMN2, MKLN1, FIP1L1, ALDH5A1, RAD1, SGPP2, TDP1, ENTPD6, ALS2, RPS8, RANBP10, NFATC1, RPRD1A, PAFAH2, TCTA, TNFAIP3, OPCML, DHTKD1, KATNBL1, PLCE1, PRDM1, UGT8, LRP1B, KRT13, EGFL6, LAPTM4A, PGLYRP4, HYAL3, ERCC2, RHOT2, ASPA, ERCC4, TPM2, DSG4, ZFYVE27, GNGT2, ENTPD4, SIPA1L1, MYL6, KLF11, CLASP2, GRB2, ERBB4, DLD, FOXO3, RNF144A, GRK4, LCP1, INA, STRN, LDHA, HNRNPH2, GRIN3A, CLIP2, KCNAB1, CASP10, SARNP, NUTF2, RPS7, CS, DCSTAMP, MRPS7, UBE2E3, PFDN4, ENPP7, G6PC2, SMPD2, ACP6, PPM1H, REM1, ZNF277, EPN2, ZGPAT, SIRT6, NGFR, CMPK1, CASD1, MRPL13, KIFAP3, AKR1C3, PEDS1-UBE2V1, PSMA5, PLA1A, UGDH, GAL3ST1, CYB5R3, ATP5PB, AHSA1, SEMA4G, DNAJC24, UBE2G1, TSLIG3B, PLSCR3, TP53, GNAL, NDUFAF4, G6PC1, DOCK4, VAPA, MAP1LC3A, NTRK1, MYO9B, TJP2, ECE1, DNAJC13, HPX, IDH3B, PABPC1, KRR1, GOT2, ZFP36L1, ENPP3, SMIM8, G6PD, NSF, UBE2G2, CBS, ZHX3, HSPH1, UBA2, PARP2, H4C3, RGL1, SMPD3, ATP5F1A, TUBB2B, ALDH3A1, CUL4B, CSTF3, NT5C, SMARCA2, MID1IP1, LCT, ALPI, ASCC3, PAFAH1B3, FDPS, DDX50, GABRA1, RIT1, PPP3CB, NPC1L1, DAP, PPP1R16B, MIB2, FBXW2, UNK, PDE5A, PRDX1, GSPT1, NUP155, ZNF25, POMC, UROC1, PCK1, AHRR, MTERF4, GPR37, HK3, DDB2, LIMA1, ATP2A3, DZIP3, PPP2R2B, ACER3, OAZ1, RLF, CCNO, BCAT1, RPL19, YJU2, SCN2A, MARCHF8, CHEK2, HAL, UPF2, CPA6, PLPP2, PNLIPRP1, TM2D1, ZNF84, PTGDS, YPEL3, MTTP, RGR, CASP3, CENPC, DLGAP2, GLRX5, SARS2, AMPD3, PHC1, TGFBR2, BRIP1, GUF1, RUNDC3A, PLA2G2F, COTL1, ECHDC3, CST3, ARSA, MAP2, TPO, CPOX, ACAD8, IQGAP2, MRTO4, H4C11, ITIH4, CASP8, MAP7D2, WASHC2C, FGF14, GPD1L, NHP2, BIRC6, ACVR2A, RNF6, ECHDC2, APOD, H4C8, CCM2, PZP, KIF1B, ZBTB11, AGRN, ETFB, BIRC3, RAB15, NF2, ACOT13, AKAP8L, FRMPD4, CTSB, PRDX6, IRF6, ENPP2, MEN1, RAB1B, EPS8L1, STK24, OPTN, FBXO25, TMOD3, PLA2G2D, EIF3J, ALPL, CNGA2, PADI4, ARL1, KCNA1, TRPC4AP, PLPP3, PSEN2, PPIA, TRMT112, IL12RB1, SPIRE1, DZANK1, EPM2A, NUDT8, NBR1, USH2A, AASDHPPT, MARS1, ATP2B4, GGT1, ATP6V1C1, KDSR, HSPA5, CASP6, RAPGEF4, CLDN2, DAD1, GOT1, TMEM140, AK2, AHCYL2, ENO2, VCPIP1, DDX56, RNGTT, AGAP2, SDHB, MCCC2, TAC1, COL11A2, FSHR, CRMP1, MAP6, TYR, PTRH2, CAMK2B, SULT2A1, TKT, MRPL17, PRNP, CEP290, NDUFV1, ALG9, DLX1, EIF4B, TMCC2, PGAM2, KCNQ2, SLC37A4, PEX11B, SCNN1B, PLPP1, DHX58, UMPS, SPR, SIM2, EPOR, WBP4, NKAIN2, FAH, CPLX2, SERPINE1, PEPD, TEX10, STAM, SGMS2, MUTYH, INPP5A, DCAF13, EIF4E, GJB2, DTD1, KIF17, MRPS18B

Column: pone.0173944.s003.xlsx-PD-relevant_genes_n_1561-gene_symbol
Genes (1552): KHK, STAT1, PLA2G2D, UMPS, HIBCH, ATPAF1, GGT1, FBXL3, MC5R, IDH3A, UROC1, TMEM91, LYG1, CDH23, TRMT112, DOCK4, BIRC6, ITIH4, HSFX1, RPGR, EIF3J, MAP1A, OTUD6B, ZNF670, CHEK2, SIM2, PZP, NEU1, DDX46, HDLBP, CLIP2, NBR1, ENPP3, ANAPC10, CELF6, FBXW7, GPR39, PCK1, RGS3, SLC2A4, WDR44, SULT2A1, ATXN2L, PPP3CC, EIF4ENIF1, FKBP4, RALA, CABP1, CDK5R2, PDCL2, SACS, RPS19, NPHS1, RUNDC3A, UGT2B17, CHD7, PNLIPRP1, GRM5, FZD1, KIF21B, UBE2J2, ZC3H13, CASP1, ALPP, A2M, PSMB3, ALDH5A1, LAPTM4A, PGM1, PDE1A, PGAM2, ACOX1, EIF2B4, ACO1, MTHFD1, LIMA1, PSMF1, HSD17B2, DFFA, CMC2, TMED9, RAB15, ARPC5, ERP27, S100A6, DEGS2, NCBP1, DZIP3, TSPAN5, NUMBL, OCA2, RNF113A, GLP2R, CCT8, SNU13, NUDT11, PIPOX, TTBK1, RO60, GABRA1, F11, LYZL1, SLC6A15, COQ10B, NEFL, USP7, PEX11B, ATP2B1, TKT, SYT11, G3BP2, DLST, NAPB, PGD, GBA2, RRN3, SLC9A6, DCAF13, MARCHF3, LARS2, NUDT5, IDH3B, PYGM, KIF11, SLC39A4, ZNF317, KCNJ10, ATP7B, EIF4E, STUB1, PUM1, VAPB, PHKA1, UPF2, SREK1, NEFM, GSTZ1, CPLX2, ELL, LIN7A, RPS13, UBAP2L, CREBL2, DLGAP4, AIMP1, CLEC4F, PHC1, MAPK9, BCCIP, EIF4EBP1, STRN, CERT1, EIF1AX, CORO1C, TMOD2, EIF4EBP2, PIH1D1, PGM3, ELMO3, WEE1, OSBP2, COA4, RANBP6, HERPUD1, CCKBR, NSF, H4C3, PRTN3, SEC16A, HPRT1, BZW2, SNRNP200, RAD54L, MAD1L1, LDHAL6B, APOE, SCNN1B, TAOK3, TMEM33, MCCC2, INPP5A, MEAK7, TBCK, RPS6KA5, CD46, KCNA1, TPO, ATG9A, ETF1, KCNN4, ACVR1, PSMA1, PTS, RCN1, HNRNPF, LARGE1, PAH, HMOX1, WDTC1, HYAL3, GLS, AKAP8L, FRRS1, AVL9, DQX1, TEX10, CAPN6, RPL19, PLCD1, EPS8L1, C1S, GUCY1A2, WASHC2C, ERMAP, MID1IP1, BSDC1, TDP1, RHOT2, ZFP36L1, CDH3, MECP2, TRIM37, ZNF230, WDR12, CTNNB1, AGMAT, MYL6, KIFAP3, PABPC1, FGFR2, UPF3B, SAFB2, PNO1, MAGED1, PHKG1, POMT1, ARSL, HADHB, USP46, HK1, KRI1, HDDC3, SGMS1, CDCA5, TPI1, TUBB4B, LETM2, CYB5R3, LACTB, GSTCD, EPOR, PNPLA2, NDUFAF4, IDO1, MTREX, AEN, KNG1, GSTM1, DPYSL2, ZNRD2, ANKRA2, PARN, NT5M, PPCS, ZCCHC13, IST1, KRR1, CYP11A1, ELAC2, UBE2G1, GCK, UBL7, AHNAK, KCNQ1, ASCL2, TENT5B, DCT, ALDH4A1, GABBR2, MAP1LC3A, HTT, SMUG1, PAX8, MAP2, PCYT1A, GJB2, NDC1, EMG1, CASP7, LDHAL6A, FIP1L1, GLMN, EP400, MOAP1, FAM168A, ATP5F1B, TUBGCP2, NSD1, NNMT, PGLYRP4, TULP1, TSPYL2, GAD1, CNN3, RPL31, UBTF, LIPI, NARS1, GMFB, FBH1, SNCB, FBXO25, PER2, TYR, EXOC2, PTEN, GOT1, PAFAH2, ELP5, KCNJ4, NCBP2, THRB, GRIN3A, CSRNP2, TCTA, PCSK9, SMAD2, RTN1, ZC3H15, ASAH1, PLA2G2F, NFATC1, AGO4, AQP9, SLC17A2, PIK3R1, ALK, INA, RPS21, NAT10, AZU1, HSPA5, C14orf119, AKR1C4, SPHK1, NIPBL, EIF2A, AMDHD1, AUH, FTCD, RANBP2, AP3M1, CMPK1, IRF6, EDNRB, CIRSR, PADI4, ENPP2, GNAZ, SARDH, DNASE1L1, ALDH3A1, LARP4B, BASP1, GLRX5, BLOC1S5, KIF13B, RTRAF, SPRY2, ARIH1, FAM107B, ROBO3, RAB26, ENO2, TRIM58, DCPS, EP300, USP32, CPA6, GSK3B, SCRN1, BBS1, USPL1, REM1, CHFR, HNRNPH2, DPT, MARK4, PPP1R3D, LRIG2, CCDC86, CTH, EYA1, RAPGEF4, PAFAH1B3, ZFYVE27, UGT2B10, AIRE, TMBIM6, UBR1, DERL1, EIF4G3, FCHSD2, DRD2, CCM2, ASF1A, ATN1, BKGD, ETFB, GNGT2, CLIC4, ZDHHC23, NR4A2, KIF1B, NDUFV1, ABCB4, SNX24, SYT4, SMG6, CRIPT, UBA2, EEF1A1, GUSB, APIP, SLC17A7, EIF4A1, PDCD4, VEZT, DPAGT1, DDX56, PRDX6, HFE, ATP2B2, UNK, RLF, CLDN2, ZHX3, IBA57, PSMA5, EIF1B, CLNS1A, PCNP, PSD2, CNGA2, DLG4, PPEF1, AGO1, WRNIP1, FAM241B, ADCY7, TSC1, TAT, HK2, PYGL, DCSTAMP, MRPS27, ERBB4, NAA35, TOMM34, HPX, SCN2A, APCS, ZNF25, CSTF3, CTSD, PAIP2, FPGS, VSTM2L, CUL4B, TNNT2, PNPT1, SIPA1L1, PSEN2, AHCYL2, AKIRIN2, SARNP, ECHS1, RPS8, PITPNB, PRKCG, FBXL4, ATP7A, G6PD, MIOX, AKR1E2, PTRH2, PSMD8, SNX3, H4C2, TCEAL7, PPFIBP1, UBE4B, SART3, CST3, MC4R, JCHAIN, ANKRD46, GPD1L, RPF1, MCOLN1, DNM3, RPIA, WDR7, UBQLN2, TMOD3, OTX2, PLS1, DHRS4, GALC, AHCY, AGRN, ANKZF1, RPH3A, CNRIP1, RUVBL2, CPS1, GCHFR, ACSS3, UBE2L3, GRIN3B, HNRNPC, TMPRSS3, ERCC4, YARS1, KIF5C, AHSA1, DDAH2, MTTP, G0S2, CALM1, ISOC1, SARS2, MARCKS, NUP62CL, SMARCA5, MEN1, SSTR1, UGP2, LCT, CASP6, PAPSS2, TP53, KCNH2, NLGN2, NR2E3, COL11A2, RNF6, CREBBP, POLR1H, CLN5, TBR1, ADD2, SLITRK2, VCPIP1, ACER3, ACOT7, EPB41L3, ADGRA3, WDR45B, GSTA4, CLUH, APC, SETX, MPO, ATRX, NUAK2, SCOC, DHX38, ADAM23, RPS6KB1, IL12RB1, GUF1, DCPH1, GRIN2A, FANCD2, DNAJC8, LYZL4, EPB41, SCIN, UBE2L6, FGF14, ARL1, MKNK1, FBXL5, PPEF2, ZNF804A, SETDB2, PRDX1, H4C13, ITPR3, UROD, ANGPTL8, TTLL12, BTRC, PSEN1, HNF4A, NUDT8, CASKIN1, GLRA2, NR1D1, SLC25A6, HLA-DQB2, DERA, VAV3, APLP1, NT5C, RPS15A, HLA-DRB5, DNMT3B, CS, SEPTIN4, MRPL28, TSHR, CIRBP, BCKDHB, MRPS7, GHR, LCP1, PPM1H, TAOK2, NLK, ELF3, CAMTA1, PPP3CB, SLC11A2, PAN2, MAPK13, B4GALT6, CHRM5, SPR, ECHDC3, OAZ2, CYP4V2, GNB5, GSDME, SQSTM1, ASPA, C1GALT1, TSFM, CCR6, ADH6, UXT, DEGS1, CALM2, SHMT1, PHTF1, BDKRB2, FSCN1, GLUD1, FH, RPS7, SEMA4A, DTD2, GAL3ST1, WHR1, CTDSP2, SPI1, SPTBN2, CALD1, NHP2, RIT1, CPOX, DSP, TMCC2, WDR18, DNM2, MRPL58, KLF11, GAPDH, GPATCH8, SMPD3, CAB39L, PKD1, WBP4, ENTPD6, TTC19, TARS1, RBM42, MDH1, AKR1C3, GTF2E1, SPRED2, CRX, FMR1, PFDN6, ACOT13, BBS7, CACNA1A, CTSE, TRUB2, RNASEH1, DDX52, MARCHF8, UACA, GABBR1, DMTN, KIF1C, BPGM, RBAK, PFKP, LZTS1, DTD1, MSANTD4, FZD7, FLNB, SIGLEC5, CLPTM1, RNF10, HLA-DQA2, TALDO1, COL17A1, PDE1B, PAIP1, LYZL2, PKLR, SCFD1, HLA-DQA1, FGFR3, MINPP1, HNRNPLL, FRMPD4, KYNU, GBE1, SDAD1, BCL2L1, MET, TMF1, ADAMTS13, BLTP2, MOGS, MYO18A, ADH1B, TSPYL1, COPS7A, GSPT1, PNPLA3, MIOS, VCP, GRB2, MRPL14, TSTD2, BAALC, GDA, ANPEP, LMO7, KCNA5, SATL1, REG1B, GMEB2, FLNA, LCMT1, OPCML, SUGP2, ENPP7, MGST3, ENPP1, PCP4, TRAPPC14, PEPD, PAX5, ZNF300, STRN3, UBE3A, GPR37, FBXO4, SMPD2, TGFBR2, MKLN1, DLG1, UGDH, ALS2, PPP1R16B, G3BP1, PFDN2, DIABLO, BCAT2, MON1B, YTHDC2, HNRNPDL, SLC27A2, GSS, LSG1, SCN9A, FGA, SPAST, APOLD1, SULT6B1, COX16, GSPT2, DNAJB4, SPACA5B, COL4A5, HSFX2, RILPL2, MYO6, SMIM8, ARSD, DYNC1I1, CLIC1, EPDR1, RNFT2, MAP2K5, RNF41, ZCCHC9, VAPA, PPP1R3A, AANAT, AQP3, ATP6V0D1, BCL2L13, H4C15, AHSP, GGTLC2, KCNA4, PFKFB1, HSPD1, WHRN, CRYZ, TREH, RABGEF1, PYGB, AHRR, KCNQ2, AFMID, RNF123, ALPL, SLC1A3, CERS4, H6PD, NCALD, F7, DDO, HLA-DPA1, KCNAB1, RAD54B, PGAM1, RYR2, LSM12, FYN, TESK1, ATP6V1D, NOLC1, DAP, CYCS, OGDH, UGT2B7, COTL1, FEM1B, UGT2A1, PLCE1, RAD1, OGFR, SPTLC1, DCP1A, GCA, AHSG, EXT2, MAT2A, PHAF1, PTPN7, H4C5, GGT7, SCAMP1, IGF2R, PGLS, LMAN1, ARSA, MAP4K3, MC2R, SERPINE1, PRDM1, MIB2, AASDHPPT, PLPP2, UPF1, NGFR, GUCY1B1, TST, MSMO1, UTP18, ZNF488, BPNT1, FZD4, MRPL17, SKP1, BIRC7, ALDOA, NLGN3, CYP3A43, EPX, DHTKD1, HNF1A, CAMK2B, MAOA, PRKCSH, PLCB1, ZBTB11, UGT2B4, ARNT2, SNAPC5, ATP5F1A, RNGTT, SPTAN1, RGR, CTSV, NEU4, YME1L1, CDC25B, GFAP, UPP1, CYP2D6, THOC5, FOXO3, GABARAPL2, CDK5, NUDC, TRO, KDSR, PCDHB5, DIRAS2, ZHX2, POU4F1, AMBP, DHRS1, PDE3B, SPTSSA, MRPL24, PDPR, MYH9, RANBP10, ALG9, LDHB, ATG3, BCOR, FAM217B, CXCL3, HMGB2, PSAP, GRK4, ASIP, TTN, UGT2B15, LHCGR, GPR158, LDHA, NPR2, FAIM2, PAFAH1B1, SI, DLX1, ADCY6, RNF40, LDHC, RCN2, SMPDL3B, SCNN1A, RGS8, TYW2, GET1, ACER1, PPIA, CNN1, CASR, MAN2B2, BTN2A1, PPP2R2D, RAI1, AGL, SATB1, PPM1B, EGFL6, DLG3, TUBA1B, MAP1LC3B, MRPL57, BTBD3, HAL, MPPE1, IL11RA, CLASP2, TPD52L1, CYB5A, MEF2D, C1orf174, SPRYD3, PRICKLE4, OPTN, CTPS1, CASD1, PLCD4, IQGAP2, POC1B, SLK, PTPN4, KCNJ12, TJP2, HSD17B6, UFL1, TMEM140, ITGB1BP2, APP, DAD1, POMC, LBP, RAB1B, UBE2G2, HMCN1, GPI, DCAF10, KATNBL1, EPM2A, QDPR, SPHK2, ADCY8, BAD, PAFAH1B2, MRPL4, TFR2, MT1X, EIF4G2, EPN2, NEU2, KCNJ2, SUMF2, PLP2, STXBP1, FBXW2, PIP, RBM23, CPPED1, COX7A2L, ERCC2, CTSG, SGMS2, HNRNPR, ENGASE, POP7, HGD, PLAC8, BCAT1, HSPH1, EIF3A, ATP6V1C1, LIFR, LDLRAD4, HAO1, PRNP, TSPO2, FAH, CENPC, HSD11B1, CCNO, CAD, ENO1, TXNDC12, FHL1, PPP1R12A, MARK2, CACNA1C, HSD17B4, GLB1, NRXN3, RPRD1A, CFL2, TSPAN7, MRPL13, SAMHD1, PON1, MLEC, EIF4A2, H4C1, DEAF1, NAGLU, UQCC2, SUPT16H, PMEL, GPD1, RGL1, RUNX1, FOXJ3, NUDT1, CTSB, H4C8, S100A7, TRPC4AP, FAM168B, BCL2, INPP4A, CORO2B, ANK1, UBB, METTL2A, ADCYAP1R1, TNFAIP3, KCNN2, CYP51A1, DCP1B, CDC25A, CASP10, DAPK3, SPIRE1, SREBF1, ITGB4, CA11, DUSP2, CYB5R2, GLO1, SUOX, IDH1, LIPH, SPACA5, KIF20B, TANC1, AMY1C, KLHL12, ASGR1, ZC3H7B, AASS, RAB7A, DLGAP2, EZR, SUPV3L1, CEP290, CASP8, BDH1, TM2D1, CYP19A1, PDGFRL, SEMA4C, HPD, SCARB2, TSPYL4, ARL8B, SLC37A4, NUP155, SLIT1, NRDC, RPL28, SNTA1, SUGT1, MLF1, DFFB, ASPDH, PHYHIP, UXS1, R3HDM1, UGT2B28, MRTO4, GYS1, SLC16A5, H4C4, IDH2, MRE11, MOV10L1, ARMC6, HELQ, DDB2, MYO9B, GLDC, MRPS18A, ATXN1, ANKHD1, KIF3A, HMGCS1, PLPP3, VHL, SRP9, PCIF1, CPB2, H4C9, PDRG1, ZBTB45, GM2A, ABCC2, EIF5, ACAD8, HELZ, H4C6, ZGPAT, DHX58, DNAJB1, USP9Y, GNAL, ADCY10, ALPG, ACIN1, ATP6V1A, VBP1, CLYBL, MAP6, PEDS1-UBE2V1, WARS2, TFRC, PUS7, ALB, PDXK, PSTPIP1, PPP1R3F, NEFH, MAP4, SERPINB8, CDKN2A, MPG, PDE5A, UCP3, FAM117A, TMEM126B, EFCAB6, PDHB, LYG2, TNS1, RASL10A, PGLYRP2, RALGAPA1, ERCC3, NUAK1, DNAJC24, IDUA, TCOF1, OGT, SNRPN, TOR1A, LYST, BIRC3, G6PC2, PLS3, PTPRG, NKAIN2, TSLIG3B, SPATA17, ACTB, DDX41, CASP3, RPS24, PDHA2, UBL4A, USH2A, BEST1, UGT2A3, SCPEP1, KHSRP, TUBG2, ZNF277, PGLYRP3, A1CF, GOT2, CAPN3, RBM3, UTP3, MCAT, ALPI, TPP1, ACTN1, MFSD1, TAF7, DNAJB2, ALDOB, APOD, CFTR, LYZL6, NCOA4, SCN3A, PDHA1, DLD, RIOK1, FDPS, NEU3, GAA, GABPA, GRK1, NIT1, SGPP2, CSDE1, SCO2, AMPD3, FSHR, RHOC, BZW1, LYZ, LPO, AMMECR1L, H4C11, GGH, RNF144A, ADAR, NOVA1, SLC25A5, NR3C2, ATP2B4, CTDP1, H4C16, SEC24A, SRGAP3, PPP6C, MGLL, NF1, GCSH, MOXD1, APBA1, WDFY2, MEIS1, PDE1C, LYPLA1, TAC1, ARG2, PPP2R5C, PPP2R2B, S100B, HYOU1, DDX4, EPHX2, ANXA5, UGCG, TUSC2, RANGAP1, SPTLC2, BEND6, NPHP3, FBXO34, ARG1, ETNK2, ELAVL1, THAP10, ACP6, PLPP1, APTX, MELTF, IQCB1, LSM6, FBXO32, SDHB, EPHX1, SMARCA2, HERC2, NDRG1, TM9SF2, MPST, SEPTIN8, PKHD1, PTPN3, DNAJC16, TKTL1, PRDX2, GSTT2B, CCDC198, C2, NME4, C11orf58, PHKB, DMD, FADS6, EIF4B, UGT8, CACNG2, DHFR, PPARG, PLA1A, TUBB2B, ACLY, ACTR3B, SIRT6, HK3, DBT, OTOF, MAP7D2, AMT, AAR2, MYO5A, CES2, UCP2, KRT13, IGBP1, G6PC1, MDH2, IFIH1, ISOC2, CSRNP3, YY1AP1, POLR3G, DSG4, SSBP1, GALNTL6, H4C14, TESK2, YPEL3, MAPK8IP1, AFF2, RBP5, BCAP31, CTSZ, RPLP1, DDX23, GCKR, NLGN4X, AGAP2, LY96, PKN1, DMGDH, SHMT2, HAAO, GLA, LIN7B, CALM3, HDHD3, ZNF470, SELENBP1, ECE1, LRP1B, APOM, AK2, SDF2L1, ASB13, INS-IGF2, SOD1, BEX2, ACVR2A, AKR1C2, RDH8, RUNX2, MTERF4, SIX5, HEXIM2, DDX1, CERK, NFKB2, ELOVL4, ATXN7, H4C12, DNAJC13, STAM, ARL11, MTMR14, GYS2, DZANK1, ATP1A3, BAX, GLS2, API5, NF2, BTF3, ATP2A2, OAZ1, SEMA4F, DLGAP3, BMP2K, GLP1R, DDAH1, CRMP1, TM4SF4, CPVL, ATP5PB, NR3C1, ZNF84, B4GALT1, NUF2, HARS1, TERF2IP, ULK2, RPAIN, KIF17, GLOD4, ASGR2, DROSHA, SNCAIP, SLC25A13, UGT1A6, WWOX, BRIP1, DTL, ACACA, TDO2, YWHAG, TBCB, MRPS18B, RRAGA, HBG2, SLC35F3, DIO3, SEL1L3, CAMSAP2, STS, PCM1, APRT, ASCC3, CDC42, DDX54, MAPRE2, AMY1B, URI1, ABLIM3, FUCA1, EIF1AY, NUTF2, MUTYH, KCNAB2, CTSL, ECHDC2, NPC1L1, UBA1, TPM2, FANCA, CCSAP, STK24, PLSCR1, HSDL1, SMPDL3A, STX1A, PTPRC, ATP6V1B2, SGPP1, APOA2, NDUFS1, NLGN1, NR1I2, B4GALNT4, ITPKB, ENTPD4, ZNF155, ATAD3B, ATP2A3, SEMA4G, PFDN5, FBXL2, DDX50, RNF11, NTRK1, PCCB, FMN2, NUDT9, PARP2, ANTXR2, DLGAP1, SMOX, NAPG, PFDN4, FARS2, LDB3, TOM1, ATRNL1, ITPKA, AP2A1, PDIA4, PTGDS, SULT1C4, TCIM, DDX18, MED22, KLC1, DNASE2, YJU2, CBS, UBE2E3
